Source: Rummagene, which extracts columns of genes from supplementary tables. Genes are given as human symbols even where the study used another organism, and not in the table's order.

Genes (23): RCN1, PPM1J, AMBRA1, IGFALS, NCOA2, PJA2, EPHA1, PRKAR2A, PTPRN2, B4GALT5, XTBD1, STX4, CTU1, C2orf68, STARD3, TENT4A, ECHDC1, MYT1L, PCGF2, TBXA2R, COL13A1, H1-6, VOPP1
Column: nihms-2048130.nxml-Table_2-Nearest_gene

Genes (43): CCDC33, CUX1, IFIT3, HMSD, LRRFIP1, RCN1, ITPK1, HTR6, EVX1, IMPG1, PTPRN2, KANK2, NCOA2, GRTP1, C5, CLDND1, ANKRD11, TRPM4, RIMBP2, KCNH5, MSI2, AKAP8L, PDGFRB, CALCOCO2, ZCCHC14, ZNF444, ICAM2, SCARF2, PRKAR2A, ECHDC1, INPP5A, LRMDA, SNTG2, LIPC, BRD3, CDK6, NMNAT2, PDLIM4, DNAH17, MAP3K7CL, ZAP70, IZUMO1, RERE
Column: NIHMS2048130-supplement-Supplementary_material.docx-0-Nearest_gene

Genes (14): STX4, CTU1, EPHA1, XTBD1, PPM1J, PRKAR2A, MYT1L, PTPRN2, IGFALS, NCOA2, C2orf68, PCGF2, H1-6, STARD3
Column: NIHMS2048130-supplement-Supplementary_material.docx-1-Nearest_gene

Paper: PMC11784989
